Paper: PMC4442791
Gene lists read by software from the paper's tables and supplementary files (Rummagene). Names were converted to human gene symbols, whatever the organism studied; row order is not kept.

Column: JGP_201411321.nxml--Skeletal_muscle
Caption: Some couplonopathies are listed in **Table 1**  Partial list of couplonopathiesGeneCACNA1CRYR2CASQ2TRDNASPH-d
Genes (6): ASPH CACNA1S CASQ1 JSRP1 RYR1 TRDN

Column: JGP_201411321.nxml--Unnamed_4
Caption: Some couplonopathies are listed in **Table 1**  Partial list of couplonopathiesGeneCACNA1CRYR2CASQ2TRDNASPH-d
Genes (5): ASPH CACNA1C CASQ2 RYR2 TRDN
